Source: Rummagene, which extracts columns of genes from supplementary tables. Genes are given as human symbols even where the study used another organism, and not in the table's order.

Genes (9): ACKR2, C2, C3, C4A, C5, C6, C7, DIO2, MAB21L3
Column: 41467_2026_76206_MOESM4_ESM.xlsx-Fig_7g-Unnamed_3

Paper: PMC13562681
